Paper: PMC8597946
Gene lists read by software from the paper's tables and supplementary files (Rummagene). Names were converted to human gene symbols, whatever the organism studied; row order is not kept.

Column: CTM2-11-e635-s007.docx-0-Gene
Caption: Supporting Information  Click here for additional data file
Genes (31): ACIN1 COPG2 CSDE1 DDX3X DKC1 DNAJC10 EIF2S3 FIP1L1 GRAMD4 H1-4 MAP3K7 MTHFD1 MTREX NAT10 NOA1 PHAX POLD1 PRDX1 PRR3 RBMS2 RBMXL1 RPA1 RPN1 RPSA SDHA SLC25A11 SRSF7 SSBP1 SYNCRIP TRIM28 ZCCHC3

Column: CTM2-11-e635-s004.docx-0-Gene
Caption: Supporting Information  Click here for additional data file
Genes (7): GAPDH GRAMD4 MMP1 MMP10 MMP13 MMP3 MMP9
